Paper: PMC11890575
Source: Rummagene, which extracts columns of genes from supplementary tables. Genes are given as human symbols even where the study used another organism, and not in the table's order.

Column: 41467_2025_57323_MOESM3_ESM.xlsx-Sheet1-Supplementary_Data_1_Tongue_epithelial_cell_type-specific_DEGs
Genes (1137): SLPI, TTK, SCRIB, FTL, TIPE1, GJB6, DSC2, TP73, CPEB2, ARHGAP24, CTSH, IGBP1, MIS18BP1, PRC1, FGFBP1, TGFB1, YIPF3, CAMSAP1, RBM8A, MAPK15, NCAPD2, RAD51AP1, ATRAID, RPL30, NECTIN2, SPRR2A, GPSM2, LMNA, BGN, H2AJ, PAWR, UBE2T, CD99, CALML5, HNRNPA1, CXCL14, NUSAP1, MYL6B, FEN1, MALL, RSRP1, HSPA6, GNAI2, IGFBP7, ALDH3B2, ATP5F1B, SUMO3, MKNK2, P4HA2, MRPL17, SERPINH1, ITGB3BP, SERTAD2, UQCRH, CENPA, RBMS1, SYNE2, PDLIM1, SERPINB13, FBXO5, MYL9, CACHD1, ALOX15B, HNRNPA0, TMPO, EGR1, ISYNA1, TERF2IP, FDPS, MEIS2, SAE1, RAD21, RSL24D1, ITM2A, TTC1, EIF2A, TGFBI, PGP, SLBP, GABARAPL1, NQO2, NEBL, REL, S100A11, ITPRIP, TIAM1, H4C3, AKR1C3, HTRA1, CCL2, KIF22, CDKN2D, MAOB, PI15, CLN8, SOD1, COL17A1, CBX1, MYL12A, SBSN, ZBTB20, PRELID1, NXF1, FXYD5, MRPL51, TIMP1, USP11, PBK, GGH, DEPDC1, RRAS, BRCA2, TSC22D3, SAT1, DOCK10, AURKA, TM4SF1, UBE2S, CCDC34, NSA2, GPX3, SCPEP1, NBEAL2, KIF23, PSMB2, NFE2L2, ACAT2, TTC22, TNFRSF12A, DBP, ARHGAP11A, HLA-B, ITM2C, EGR3, SELENOW, TP53AIP1, SLC3A2, RBX1, LRP1, SLC25A25, PNRC1, MAPK10, HSPB8, SLC16A1, LAMA3, HES4, APLP2, CKB, TACSTD2, JUNB, ID4, CENPW, NEURL1B, BHLHE41, PGAM1, EID1, CEP78, HMGB3, UQCR10, ITGB1, ANKRD12, MT-CYB, ANKRD37, UBE2I, CDCA4, H1-3, DNAJC9, ILF2, TENM2, DNAJB13, CALD1, CD164L2, ATP11B, PLEKHA1, SEMA4A, TFDP1, HMGB1, ATRX, SAP30, DTYMK, KRT16, N4BP2L2, CSTB, H2AX, KRT10, CRYAB, CDKN3, ECT2, UBE2K, TRAPPC13, SOX2, WEE1, SNTB2, MT-ND4L, CALM2, TCEAL9, RPL14, FANCD2, IGFBP5, RPSA2, SLC22A23, CPEB4, BBC3, SYT1, LDLR, ACTL6A, SLC25A5, WDR76, EIF5A, MAST4, RC3H1, CERT1, VRK1, CROT, SLC5A3, PLD3, FBXO2, MYLK, LAPTM4B, GJA1, NBL1, RPL3, POLD2, ZNF428, DEDD2, BTG1, PFN1, AACS, RDH12, TCEAL4, PELI1, PPL, KLF4, PEBP1, ATP1B3, IDI1, HSPB1, DENND1B, RACK1, TYMS, FLNA, FLRT3, RPLP0, PRKDC, CAV1, COL7A1, TP63, TMPRSS11E, RPS9, RNASET2, EFNB2, FBLN2, NUAK2, RALY, CENPH, MCL1, PSMG1, BCL7C, GNG5, SLC27A6, NAP1L1, SSBP2, CCNE2, ALYREF, PSMG2, ZFP36L2, RPS29, SMC3, VDAC2, SULT1E1, PDZK1IP1, TUBB1, SASS6, KRT5, ALDH3A1, CCND2, NSRP1, HLA-A, TMEM154, SAPCD2, NFIX, TIMM10, PDGFA, GAN, C1R, TOMM20, CCNB2, S100A14, SGO1, HAPSTR1, COX7A2L, CDH11, CD74, FBXL2, TMEM230, AJUBA, NR2F2, NUFIP2, ATP6V1G1, RANBP1, SYNPO2, ZSWIM6, SPATS2, SF1, EEF1D, GSTA1, FZD1, JDP2, RELCH, SLC25A51, AFF4, CLSPN, C21orf58, MCUB, ARL6IP1, HINT1, PKM, DHFR, PLAU, CKAP2, ITGA2, COL14A1, C19orf53, RPL27A, SERPINB4, CAMLG, THSD4, NCS1, MT1E, SPARCL1, SRSF5, PTHLH, LMNB2, CD320, BLCAP, YWHAH, FANCA, MCM6, EPHA1, TMEM123, CD151, TMEM40, WDFY2, KRT18, NOP53, KIF14, ATP5F1A, PPIH, KRTDAP, PSMD2, KNL1, TPGS2, FXR1, ATP5ME, TCOF1, SIRT7, ATP6V0E1, MAGED2, FLNB, MATN2, BDKRB1, TGFBR3, NR4A1, LBH, NOTCH2, RPL34, CARD16, SLC25A6, ZFAND5, SNAI2, CCNL1, FHL2, SERPINB3, MXD3, CTSZ, ABI3BP, TK1, CCDC6, TCF4, KIFC1, HMGB2, PARK7, MICOS10, JAG2, LTBP4, TMEM45A, IFITM3, BRD2, SULT2B1, HJURP, SPINK5, NINJ1, CENPM, TNS4, LETMD1, DNAJB6, HSPH1, LIMA1, SPATS2L, RPS20, NUDT1, SPAG9, TUBB2A, DYNC2I2, BTF3, SEM1, RAB11FIP1, PRRX1, LMO4, RPL35A, ANXA1, PCF11, PA2G4, CAPG, PPP1R15B, RFC4, ISCU, BCL6, MXRA5, RPS4X, TPM2, EIF3G, TOP2A, CD24, SNRPB, IL18, WNT10A, CKS2, RNASEH2B, DIAPH3, DUSP1, MACF1, GLRX5, SNAPC1, ATAD5, CIT, UHRF1, PRSS23, TNC, APP, RIOK3, NCAPG, CLNS1A, LTC4S, MNS1, KRT4, DDIT3, ATF3, ARL5B, CLU, EFEMP1, PRXL2A, GADD45A, FKBP9, DPP7, SETD2, ALS2CL, PLAUR, MXRA7, RPL24, EPCAM, ITGA3, RALBP1, KLF5, TXNIP, CDT1, AP2B1, E2F8, LGALSL, JUP, TRIP10, GRHL1, LY6D, TMEM52, UBXN4, PDPN, FAM111B, MCM10, NTRK2, MACROH2A1, CLDN1, CDC45, PNP, PHLDA2, PCDH7, LRRC75A, KIF4A, PRSS8, NR1D1, PPP1R15A, KRTCAP3, CHL1, RETREG1, MT-CO3, SERPINE2, ORC6, AR, SYF2, DUSP14, CCDC18, HBEGF, MEF2A, PKMYT1, AKR1C2, SOSTDC1, KCNJ2, AHDC1, MKI67, CDCA7, PRNP, DCN, NACA, GSE1, TIPARP, EIF1B, CYP27A1, GSTO1, CEP55, XRCC5, CAPNS2, RPA3, PPM1G, BST2, CD63, DSC3, SNRPN, S100A16, ZNF22, MAB21L4, DUT, PLK1, AQP3, SPC24, KRT6B, FKBP11, DST, COX6B1, DEPDC1B, RNF111, HMGN1, CSTA, KIF1B, IFITM2, H1-4, CDK1, SELENOM, FABP4, ASF1B, CLTB, BCAP31, SCEL, FTH1, TMEM106C, NUF2, ATP5MC2, CDKN2B, ID1, LYAR, NUDT14, NCAPD3, SPDL1, BOC, FAM43A, ZWINT, SIRAL2, TTF2, CSRP2, ZFP36, NME4, RPL31, ESRP2, SLC12A6, IRS1, BHLHE40, ADIRF, LAD1, LSM3, VEGFA, ITPKC, KIF20A, SAC3D1, UXT, BAZ2A, MZT1, SRSF2, AHI1, NCOR2, PIM3, IKZF2, CDC25B, GTF3C1, SOX4, TUBG1, MARCKS, TUBA1C, HMGCR, RABAC1, GOT1, AURKB, TMEM184A, ZNF750, LGALS7, GSTA4, RFC2, NDRG1, PCBD1, HMMR, ARIH1, RRM1, BEX4, WSB1, BEX2, SDCBP, PRAC1, SINHCAF, LAMTOR4, VSIR, CDCA3, KRT15, IDH2, JUND, CDKN1A, ANLN, CDKN2C, TSC22D2, DSG1, ATP5MG, CIP2A, SGPP2, LMNB1, TAX1BP3, SLC1A4, CKLF, GBP6, CKAP5, APEX1, CTSD, SUMO2, CDC6, MUC15, CCND1, ARL4C, ARL2, DYNLL1, EDN3, TSPAN3, NCAPG2, COMMD4, SERPINB1, NME3, MYADM, PRR11, DUSP2, LSM4, MET, HELLS, DDB2, BCAM, SESN3, SQSTM1, AHNAK, GOLGA2, ST13, ERBB2, CAVIN1, VEZF1, BAG3, WNT4, OCLN, KRT14, PHGDH, HIPK2, RACGAP1, ETS2, SNRPD2, KDM2A, SEMA3E, H1-5, SUSD4, MIF, IL1R2, PMAIP1, ATP2A2, KRT1, TM7SF2, RANGAP1, HNRNPA2B1, PTP4A1, FGD6, SLC75A1, ARHGAP5, GMNN, FOSB, ALDH3A2, RHOV, BUB3, GABARAPL2, JARID2, NEDD8, H2AZ1, ANP32E, HSD17B10, MIS18A, BUB1, HNRNPR, POLR1D, CIRBP, ERBB3, NFIB, KIF11, H1-2, NFIC, ZFAND2A, CYLD, YWHAQ, FAM3B, CDCA7L, HADH, METRNL, SPARC, HCFC1R1, B3GNT5, BIRC5, COPZ2, SLC7A1, PDE4D, RCN2, TRIM29, HOPX, PARP1, DUOX1, SFRP1, PDLIM4, PCNA, S100A8, PHF3, COMMD6, MCM7, PTTG1, CNKSR3, DCTN3, HES2, RPL10, FAT2, PARPBP, ATAD2, EMP3, MAFF, EIF4A2, INSIG1, PSMA1, TUFT1, SLC44A1, H1-10, S100A6, SPRR1B, BRCA1, ISOC1, BTG2, CCT2, PTPRZ1, NSD2, MAFG, ANTXR1, HOXB13, CCDC85B, CHEK1, SOCS3, HMGN2, PSMD14, TOR1AIP2, ZFYVE21, TUSC1, CD55, PTK6, HMGCS1, PCLAF, SHCBP1, MXD1, ESCO2, VAMP5, SUZ12, SPC25, DLK2, LMO2, CENPN, PLEKHN1, GNAS, RAN, WWTR1, SAT2, ACTG1, MAD2L1, DAPL1, NPC2, ATP2B1, SLC7A5, NFKBIA, SLC25A31, MEGF6, CSRP1, TUBA4A, NDN, MYBL2, SPCS2, IER3, SACK1D, CAPN12, NUCB2, PRDX1, CELF1, ASPM, EZR, CRABP2, NRARP, LIG1, EPHB3, VDAC3, RASSF8, CENPK, DNAJC15, PRDX5, CHCHD2, BASP1, DLGAP5, CCNB1IP1, RPL15, RRM2, EZH2, HNRNPF, MND1, VPS29, PABPC1, CDCA8, COL18A1, POLE3, HSPD1, PHYHIP, CLSTN1, CHST2, ITPR2, TCF19, RPLP2, KIF2C, ZRANB2, TKT, DDX39A, MSMO1, JUN, TCP1, KAT6B, CENPF, ARL3, NENF, CSRNP1, MT-ND1, FABP5, TRIP13, SNRPA1, EVPL, PNISR, MDH1, CCNB1, CTSB, GADD45G, JPT1, NEK2, RSL1D1, BNIP3, SMC4, CHD7, DNMT1, GSTP1, DSG3, KPNA2, FAU, RBBP8, CDCA2, SACK1G, ODC1, KDM6B, MT1G, NCAPH, RPL36AL, TAGLN2, RAPGEF5, NPM1, LUC7L3, AHNAK2, COX7B, RYK, PIK3R1, CTSF, IMPDH2, PKP2, BICDL2, TPI1, KRT6C, GPNMB, KNSTRN, RAB4A, DDIT4, MORF4L1, WLS, CCNA2, TUBB, SOX9, TUBB4B, PRDX2, ERRFI1, ARPC5, DEFB1, KTN1, GPR15LG, GRHL3, ADH5, USP1, SHMT2, EPHA2, PHYHD1, SDCBP2, SMC1A, BCL2, TMEM259, RPL35, MOB3B, IGFBP2, LGALS1, HSPA2, SPON2, GLUL, TMEM59, ZBTB43, HACD3, HOXA10, LGALS3, DENND2C, PURA, CARHSP1, MPC2, OLFM2, SARAF, BUB1B, SGO2, LFNG, CNFN, TXN, DSP, PRDX6, CRTAP, DNAJA4, SELENOP, GCSH, SNRPG, NABP1, DKK3, AKR1B10, HAT1, PFDN5, GINS2, SOD2, PHB1, CENPU, RUVBL2, MT-ND2, HACD2, BARD1, MYLIP, HSPG2, ATP5MC3, CD40, MTHFD1, DNAJB1, ZDHHC12, ANAPC11, C12orf75, ARID5B, CYP3A5, RPL39L, CENPX, GTSE1, LDHB, NDUFS7, CBX4, TANC1, SUN2, NAMPT, IFITM1, BLOC1S1, DNAJB4, SMC2, INTS6, SPINK2, TROAP, SEC62, MT-ND3, RPLP1, CDCA5, BEX3, CCT5, STMN1, FBXO32, SKIL, CDH13, KRT17, H1-1, KRT8, CD81, SNRPD1, EPHX3, DDX3X, MORC4, MELK, HOOK2, CSE1L, IGFBP6, FGFR2, PTPN14, CAV2, GPBP1, PSMB9, KRT13, CCNI, ACTB, PHLDA1, GAMT, HPRT1, H2AZ2, IVL, ALDH1A1, RNF7, ABHD5, IFT38, HES1, RND3, MT1X, PERP, TNFAIP3, ID3, MT1M, NUDT11, MT-ATP6, PYCR2, KDSR, CDH3, ITGB4, LTB4R, SLC1A3, CDC20, TUBA1A, FOXM1, RAB34, RHOC, RAP2B, SP100, RGS12, MIDN, CLDN4, STING1, KIF20B, KIF15, MAP3K12, TRPS1, CKAP2L, GPX4, BCL2L12, LGALS3BP, TMSB4X, RAMP1, SFPQ, PLIN2, ZC3H12A, RALGDS, DBF4, C12orf57, ARGLU1, IER2, GAS6, TOB1, FCGRT, MT2A, LAMB3, SSRP1, SKA2, MRPS6, CRIM1, MT-ND4, CTNNAL1, TUBB6, CLIC3, TUBA1B, HSP90AB1, MAP1B, SMARCA1, CENPE, HNRNPM, RHEB, SLC20A1, LRRC8A, TNS1, A2ML1, ADAMTS1, LY6E, CUTA, ERP29, CHAF1A, GADD45B, UBE2C, NPEPPS, LMTK3, UNC5B, EDN1, DMKN, PHF19, CCN1, PXMP2, PKP1, BNIPL, FANCI, MCM5, TPX2, HP1BP3, PRRG4, S100A9, ASS1, PHPT1, DNAJA1, ZNF32, DOCK5, SIPA1L2, KLF6, EIF3E, CFAP36, KRT19, NDC80, CPE, TACC3

Column: 41467_2025_57323_MOESM3_ESM.xlsx-Sheet1-Unnamed_7
Genes (1745): OAZ1, DEK, TUFM, TGFBI, SLC25A5, NECTIN4, HNRNPR, SOD2, UBAP2L, KTN1, MRPL12, SYNPO2, SLPI, RPS3, AFF4, GNAI2, COX5B, FKBP9, ASAH1, RAB34, LSM3, PSMD8, PDE4D, COX4I1, AHNAK, PTMS, NCAPG, CTSF, RB1, BDKRB1, MYL6B, UAP1, RALA, HJURP, ZBTB7A, PLK2, MALL, GIPC1, RBM42, MCM4, PEBP1, TMEM52, CPEB4, A2ML1, KRT14, CYCS, STMN1, BAZ2A, HSPD1, ZNF207, RABAC1, HSPE1, PRR11, ZRANB2, CENPE, BRCA1, RPL7A, NAA20, ANP32B, ATP5MC2, SNAI2, FLNB, GNB2, RPS29, UBXN4, RANBP1, P4HB, KLF5, CPE, CHD4, CTNNBIP1, CLK1, NDUFV1, LGALS3BP, CSRP2, RPL35, RPS6, LSM12, HNRNPAB, CAMSAP1, S100A2, CTSD, CDCA2, MDM2, KDM2A, ESRP1, SPTAN1, SAT2, FLNA, TLE5, DBNL, NAGK, TMSB10, HOPX, TMPO, FAM3B, F11R, ARGLU1, COX7A2, MYH14, S100A8, WLS, PLIN2, ADM, NUDT21, GAS6, FAM162A, RUVBL2, ATP5ME, IQGAP1, RAD21, CSTA, HOXA10, ARL5B, TOR1AIP2, NEBL, UQCRQ, RGS12, KIF14, PSMD14, UBE2S, ISOC1, PLD1, ALS2CL, SOX7, PTGES3, TNC, HSPB8, GLRX3, SMARCA1, CLTB, ZBTB43, CCT8, TJP1, UXT, CEP55, MYC, RPL26, TRPS1, LY6E, ANAPC11, SGK1, DSP, CARHSP1, AP1B1, EFNB2, HEBP2, GBP2, NOP58, CAMLG, NUF2, PTPN14, UBE2T, FAM43A, SPC25, CDC20, ENO1, DEPDC1B, LYPD3, EIF2S3, GINS2, CHMP1A, PGD, ZFAND2A, MCM6, BST2, RHOV, USP1, MT-CO3, EDN1, RWDD1, SH3RF2, NUCLEOLIN, ARID5B, RBBP8, MUC4, SF1, HSPA4, MT-ND6, NUDT15, HMGCR, LSM4, ACTL6A, SF3A3, INTS6, SERPINE2, MYLK, IGFBP6, ST13, SELENOM, TRIM16, TFDP1, ARL6IP1, NDUFS7, ITGA2, CBR1, SAT1, ARHGAP32, SLC25A25, LRATD1, TPRKB, SPARCL1, METRNL, DCTN3, RPLP1, HNRNPM, NEURL1B, COX8A, REL, RNASEH2B, HNRNPF, GSTP1, IFT25, S100A16, HNRNPA2B1, CDKN2B, RSL1D1, NUCKS1, PBK, PLXNB2, SFRP1, ATP5PO, DST, COL18A1, TNS4, JAG2, MXRA5, H1-1, IMMT, GJB2, H2AX, FTL, RPL30, ANP32E, SKA2, SMC4, PHYHD1, UBA3, ATL2, DPP7, KRT6C, RRM1, DLGAP5, EMP1, KDM6B, SRSF1, DENND2C, PDIA6, PKP1, TST, TPX2, MT-ND2, SUB1, CBX4, LMO4, CCNB2, EGR1, CIT, LSM2, ATRAID, CAV2, PSMD1, RPL39L, YWHAQ, ARF1, CKB, E2F8, TP53, ILF2, GADD45B, BEX4, HDAC2, SELENOP, RNF149, DUSP14, BAG3, KCNJ2, SF3B5, CENPX, PSMA5, EIF3G, SORBS3, TCF19, ALYREF, HSBP1, NDUFS8, RPL7, TPD52L1, EEF1B2, ACTB, ASF1B, PXMP2, PET100, ITM2C, KRT4, PPP1R15A, SLC38A2, CMAS, MT1X, TSC22D3, NDUFB9, DNAJC15, MIS18BP1, PPP1R10, MDH2, MAD2L1, SPINK2, MYL9, LFNG, BCL2L12, RHEB, DBP, ZBTB20, CRYBG1, VEZF1, PSIP1, PHLDA1, PLK1, MPC2, PRDX4, RPL19, TERF2IP, TMED3, PNP, LIG1, ENSA, NINJ1, NUDC, PPA1, EZH2, TK1, ST14, GTF3C1, AJUBA, TMEM184A, NSD2, TNFRSF12A, CKS2, RAP2B, TPGS2, OLFM2, PKMYT1, JARID2, GLRX5, HES1, CLU, SREBF2, SSBP3, LGALS3, SNRPD1, MIDN, CTSB, ATF3, EIF1B, HSPB1, BCL6, MZT2B, RPL18, RHCG, CDT1, CD151, CDKN2D, TPM2, ITGA3, CLSTN1, CCL2, PTHLH, DEDD2, MTSS1, MRPL43, PPIC, BHLHE40, DDIT3, MEGF6, NXF1, IGBP1, TCF4, CLTC, EVPL, LETMD1, PSMB9, H3-3A, NUTF2, CLCA2, KRT6A, ENY2, NDUFB4, TSPAN3, UQCRH, EIF2A, DSG3, YWHAZ, SAC3D1, ANLN, ISYNA1, EXOSC8, TXNL4A, KIF2C, BASP1, NAP1L1, NFKBIZ, ZHX1, YWHAH, WWTR1, ASS1, BCL10, CHEK1, SET, PSMB1, DSG1, PGP, KIF4A, CCT2, RBX1, RCN2, POLR2L, MRPS10, CNKSR3, ZFP36L2, ARF6, HMMR, FRA10AC1, PKM, NQO2, EFNA1, NME3, TCOF1, ATP5MJ, TACC2, RBMS1, MZT2A, PPP1R16A, SMARCD2, CCNI, UQCC2, SHMT2, HPGD, DYNLT1, DMKN, RBBP7, AHI1, NFIB, CENPA, CDC42SE1, ATRX, MT-CYB, NHP2, JUNB, BIRC5, ETS2, WDR76, SGPP2, HMGB3, RAB11A, PARPBP, DNAJC7, SACK1D, LRRFIP1, HNRNPUL1, SPRR2A, MCM7, ATP5F1D, ALDH1A1, TTF2, PLEKHN1, ASPM, LAMA3, ATP5MG, ATP5PD, HTRA1, FBXO5, H4C3, MIS18A, CFAP36, KIF11, COMTD1, PDGFA, ITPR2, P4HA2, NEK2, BOC, LSM6, SLC22A23, ERBB3, GABARAPL2, TUBA1B, MRPL4, VDAC3, ATP2B1, CTNNB1, WSB1, MTHFD1, SEMA4A, FOSB, CTSH, SUMO3, IVL, PPM1G, DBF4, HMGB1, CSE1L, NR1D1, FGFR2, CDCA5, FHL2, CAPN2, CD74, SYF2, SNRPE, ZBTB11, NIBAN2, RAN, DDT, GGH, HERPUD1, CCNA2, MYBL2, TRAPPC1, AURKB, MRPS6, HP1BP3, GCSH, BNIPL, BCL2, NCS1, MRPL13, TPM3, EIF5A, CALD1, ADIRF, DIAPH3, SGO2, CITED4, TMEM154, CDK4, SNRPN, IMPDH2, GNAS, PAFAH1B3, S100A6, SYT1, SNRPG, FLOT2, TKT, PHB2, IFRD1, CBR3, FGD6, APLP2, ESCO2, TUBA1A, TPT1, TECR, UNC5B, LTB4R, ATP5F1E, JAG1, MZT1, CDCA4, PRC1, LRP1, TUBB4B, TP53AIP1, TTC22, SERPINB1, PRXL2A, RPS5, HOOK3, MORC4, RPS27, HLA-B, MET, FAT2, RHOB, FBXO32, GAMT, KMT2C, ALDH3A2, EEF1A1, SLC1A4, PSMD2, EEA1, MNS1, SERPINB5, CD164L2, RNASET2, KIF23, GOT1, MAL2, SOX4, MEIS2, DUOX1, MT1M, HNRNPA1, TGFBR3, HINT1, SAE1, MIF, LTBP4, THBD, CBX1, ATP5F1B, MCM10, PERP, CCNL1, GCHFR, TET2, MAPK6, CUTA, DAAM1, TMEM258, CTNNAL1, TMEM40, PHF3, IDI1, NPEPPS, WNT10A, LMO2, XRCC5, TANC1, PANK3, MAPK1, KRT13, CALM1, PDPN, SERPINB4, XRCC6, AP2B1, TENM2, TPI1, PPIA, TMEM59, CLNS1A, NCOA3, DHCR24, ANKRD37, RPS27L, SPAG9, SPCS2, NDUFS6, CEP78, IFITM1, AHNAK2, NUCB2, AKR1C3, TM7SF2, ARL6IP4, CD63, NFKBIA, KIF5B, TUBA4A, SMG1, LSM7, AHDC1, PPP2CA, CTNND1, RPS9, TACC3, RNF7, ITGB4, NUDT8, RPS23, FH, FXYD5, CDKN3, SQLE, LRRC59, RPS20, KIF20B, ZFYVE21, REEP4, AKR1B10, CTSZ, SLC38A1, EDN3, TBCA, SERPINB13, SNRNP200, SMC1A, FCGRT, SOX9, CACYBP, GLTP, MXD1, RPS24, RAD51AP1, ATP5PB, DNAJC9, ALDH3B2, TMPRSS11D, BLOC1S1, PKP2, SFN, RPL21, DSC2, KLF10, NBL1, ARPC5, PYCR2, CALML5, ERH, MATN2, SLC16A1, SIPA1L2, CKAP5, H2AZ2, RPL32, GSTO1, RAB25, CHP1, KRT8, MYCBP2, C1R, MSMO1, FGFBP1, GABARAPL1, POLE3, MARCKS, LY6D, RPS15, UBE2C, MCM5, S100A9, NDUFB11, EEIG1, MACROH2A1, TOMM7, WNK1, TMSB4X, ATP5MC1, PIM1, BUB1, CSRNP1, GPBP1, PDCD5, RDH12, AR, GPNMB, NDUFAF8, TAGLN2, AURKAIP1, PPDPF, PTPRZ1, PKP3, RPL36AL, COX20, PLEKHA1, H1-4, SMARCA4, GSE1, SSBP1, SACK1H, CCDC34, EPHB3, NRARP, NENF, GPX2, EPCAM, PI15, DOCK5, MRPS12, CBX5, SREBF1, PBX1, DSC3, TGFB1, SMC3, MRPS15, NT5C, HES4, GADD45A, COPE, GPX3, AQP3, CENPU, CALM3, PCLAF, ACAT2, RPS27A, TUBA1C, ZNF32, ANKRD12, WDFY2, PSMB3, SLC75A1, FIBP, CLSPN, PABPC1, ZNF385A, MELK, LMNA, H1-2, KRT15, FBL, CTSC, PSMC5, NDRG1, HLA-A, BCAM, HAT1, YIPF3, RBMX, HACD2, DDX3X, MT-ND1, KIF22, OGA, LSM5, PNRC1, TMEM230, WEE1, TSC22D2, NDRG4, TMEM123, MT-ND4, DEPDC1, HDGF, PCBP2, DLK2, PROM2, PPL, PHYHIP, BTG2, SDCBP, MT-CO1, RPLP2, CCN1, CDCA7, PHF19, MDH1, COMMD6, RUFY3, TRIP10, MAP3K1, MYLIP, SDC4, GATM, RPL37, CSRP1, ID1, COX7A2L, NCOR2, NDUFA1, SZRD1, IGFBP2, LRRC75A, NDUFB2, UQCR10, ZNF428, CKLF, LLGL2, HMGCS1, CENPK, KRT16, KRT17, UBA1, ZFAND5, PDLIM4, SAPCD2, PAICS, IGFBP5, PSMA1, RAB3D, FOXM1, FANCD2, PRDX6, FASN, JPT1, FAM111B, HMGN1, XPO1, MAOB, SLC7A5, CARD16, BTG1, EIF4G1, FRMD6, IER2, KDM5B, CERT1, RSRP1, COX6C, CHAF1A, MXRA7, DNAJB1, ACTG1, NOTCH3, ZC3H12A, SNRPB, FBXO2, KIF15, HMGN2, TALDO1, TSPAN14, RPS3A, SLC25A6, EIF3L, SSRP1, DUT, HSPA8, LAMTOR4, BHLHE41, ABHD5, TMEM54, TCEAL9, RPS25, ARL4C, PUM1, NDUFB3, CHCHD2, TMEM259, RPL39, MRPL27, CSTB, MAFF, CFL1, ATP5MF, KCTD3, RPL11, PELI1, LYAR, SRSF10, MRFAP1, CIRBP, LSM8, DEFB1, RNASEH2C, POLD2, FXR1, SKIL, PLAUR, DKC1, COX6A1, GTSE1, CDKN2C, CLIC3, CLDN4, SLK, MSN, SLC27A6, KRT5, RYK, TMPRSS11A, CDKN1A, PPP1R14B, CRYAB, ERRFI1, MAP1B, IDH2, EMP2, SUCLG1, PMAIP1, TMPRSS11E, CLIP1, GGCT, HSP90AA1, RPS14, MGMT, SHCBP1, RACK1, C21orf58, TNS1, CENPF, TNFAIP3, PPIH, COX6B1, CEBPB, PRDX5, FTH1, GRN, SARAF, PLEKHB2, MCL1, IMPA2, ZNF185, ARL3, ITGB1, MRPL52, KAT6B, SLC1A3, GSTA4, TMEM79, SUZ12, ARHGAP11A, BANF1, RIOK3, PRPF40A, POLR2G, RELCH, KNSTRN, NOP53, CELF1, ATAD2, TUBG1, CCT5, MT-ATP6, CAV1, CENPM, MUC15, PPP3R1, KHDRBS1, IFITM3, LGALS7, ATP5F1C, TPR, IL1R2, DUSP1, TUBB2A, NAP1L4, ETFB, ANKRD22, TIMM13, SPON2, DNAJA1, EPHX3, HNRNPA0, EIF4G2, EEF1D, RRM2, HLA-E, TUBB6, ORC6, RSL24D1, TRIM29, MRPL51, MAGED2, NR2F2, WIPF2, TYMS, SUSD4, CENPN, IK, TIMM10, SCEL, HAPSTR1, EIF3K, RPS12, UBC, ETF1, SNAPC1, FKBP11, HSPA6, ABI3BP, ATAD5, CCT7, RPL24, UBE2J2, RPS11, KRT1, TACSTD2, SPPL3, HMGB2, MAFB, BARD1, HIGD2A, LGALSL, BLCAP, MRPL17, KRTDAP, MYL12A, FRG1, ATP5F1A, NPC2, NECTIN2, SH3GLB2, LGALS7B, FABP5, N4BP2L2, NDUFB1, TOP2A, LIMK2, ERBB2, HBEGF, CNFN, ADH5, CDC42, ZFP36L1, RANGAP1, CDCA8, RPL35A, SERINC5, NFE2L2, CXCL14, PRAC1, HPRT1, NUSAP1, RREB1, RPS13, ACTN4, ACSL3, C12orf57, KLF4, SNRPA1, MT-ND3, NFIC, ENDOG, CCDC18, ID4, TCP1, PARP1, SUMO2, SPC24, C6orf132, DBI, PTGR1, RPL36A, ITGB3BP, EBNA1BP2, DTYMK, GLUL, PSMA4, HSPA1B, MRPL11, GRHL1, PTP4A1, CYBA, RAPGEFL1, B2M, VEGFA, SERTAD2, CCDC85B, MKI67, RPL14, PFKL, DNAJB4, NFIX, TMOD3, ZWINT, RPL27A, IL1RN, RPLP0, PSMC1, GAN, SBSN, TRMT112, TXNIP, TMEM141, SCRIB, HIPK2, NHERF1, PCF11, BTG3, HSPA1A, MAP2K3, SLC3A2, GM2A, SFPQ, MVD, GMNN, NDUFAB1, CHD7, CYP3A5, EHF, EIF4A2, JDP2, CDH1, NOTCH2, WNT4, BNIP3, CD82, COX7B, LRRC8A, NCAPG2, RFC4, CRIM1, PRPF19, NDUFS5, PCBD1, KLK11, S100A14, PHB1, ATP5MC3, DENND1B, DDB2, ZDHHC12, PCBP1, CDCA7L, RAPGEF5, EIF4A1, NDUFS3, SEC61G, ABLIM1, PPP1CB, MRPS33, RPL10A, AKAP13, ZSWIM6, EZR, HSPG2, EGR3, COMMD4, BUB3, PGAM1, HLA-C, PTMA, RBM3, MND1, NR4A1, GSPT1, SSNA1, CIB1, ECHS1, SELENOW, COX5A, RAB11FIP1, HOXB13, CHST2, SPATS2, POMP, PHGDH, NSG1, HOOK2, NASP, CD9, ITM2A, DDX39A, CLUH, EIF4EBP1, RPL5, ZBTB7B, MGST1, NEDD8, RPL10, DNAJC8, HSP90B1, CERS3, S100A11, NME4, PAWR, CEP63, NAA38, PFDN4, MRPL47, MRPL57, PNISR, LDLR, PRSS8, MAST4, HDLBP, NUAK2, DHFR, ATP5MK, STOML2, KRT18, SNTB2, GNG12, ATP6V1G1, UQCRC1, HNRNPD, LAD1, HMGN5, SERPINH1, HSPA2, TXN, KLF6, POLR1D, CYC1, NDC80, INPP1, C19orf53, SOX2, SIRT7, UBE2I, TRIP13, CCNB1IP1, MKNK2, CAVIN1, GADD45G, FABP4, CNIH4, ANXA2, CDCA3, SRSF2, SEMA3F, TOMM40, SRSF5, KRT10, ERP29, AKR1C2, CPEB2, EPHA2, SACK1G, RRAS, MCM3, BBOX1, IER5, TMA7, MRPS26, CKAP2, MT1E, BUB1B, PFN1, TOM1L2, GREB1, BARX2, NABP1, COPRS, SMC2, HMGA1, SCPEP1, ITPKC, NECTIN1, NONO, SERBP1, SDC1, TIMP1, RBM47, MPZL2, DYNLT3, EPHA1, GSTA1, PRELID1, INSIG1, MRPS34, MOB3B, GPX4, NDUFAF2, NDUFA2, LBH, FGFR3, ATP1B3, SIVA1, RRBP1, SLC20A1, KIF20A, PSMD7, PLAU, OCLN, HELLS, NCAPH, RPL31, COX17, SOSTDC1, ADAMTS1, LMNB1, RPS7, NTRK2, RPA3, SULT2B1, FDPS, MX1, LUC7L3, CKAP2L, TAF15, NDUFA12, SLC7A1, RPL22L1, RPL12, PSME2, TOB1, CLDN7, AACS, PRDX1, ZFP36, PHPT1, CRABP2, VAMP5, PA2G4, SEMA4B, LGALS1, SOCS3, HES2, FOSL2, IFITM2, PRKDC, IFT38, BOLA3, BBC3, PHLDA2, CCNE2, NACA, KPNA2, RPS4X, DCN, FUS, SLBP, KIFC1, SAP30, RHOC, C12orf75, NPM1, PSMB6, SLC12A6, COPZ2, RETREG1, PTTG1, TUBB, RPL9, IL18, CD320, CYLD, ESRP2, HACD3, PDLIM1, VDAC2, UQCRFS1, RND3, PRRX1, SPDL1, SESN3, HNRNPA3, NDUFB8, KDSR, CLN8, SNRPD3, ADAM15, GAPDH, IGFBP7, PIK3R1, NDUFA6, FAU, ATP2B4, PDAP1, MAPK10, THSD4, DOCK10, CLIC1, KNL1, PSMA7, CDH13, KCNK6, NUFIP2, TENT5B, MRPL37, NOL7, MRPS16, LAPTM4B, GPSM2, CACHD1, TMEM238, POLR2E, CHCHD10, PSMG2, CAPG, CDK1, ITGA6, PCNA, NBEAL2, TTK, NDUFV2, POLR2K, MT2A, TSTD1, NQO1, SPINK5, CELSR2, ISOC2, FEN1, PCDH7, VMP1, KRT6B, SLIRP, COL17A1, RACGAP1, RPL23A, CKS1B, CD99, ANXA1, IPO5, HCFC1R1, APH1A, GRHL3, MINK1, BICDL2, CCNB1, PLIN3, CRTAP, SRP9, CAPNS2, EIF2S2, BEX2, APEX1, ALOX15B, SUPT16H, VDAC1, DYNLL1, ATP6V0E1, NCOA7, COXFA4, PTPRF, GDI2, SPRR1B, EMP3, SOWAHC, EIF3E, TRIR, MORF4L1, ANXA5, BICD2, ATP11B, TMEM45A, SYNE2, SLC5A3, EFEMP1, TIAM1, ISCU, SGO1, ATP5PF, RPL34, RPSA, FBLN2, SNRPD2, RNF11, CD24, MICOS10, BCL7C, RCOR1, IER3, SEM1, SPATS2L, CCND1, ECT2, DKK3, GOLGA4, FZD1, ZNF750, HSP90AB1, VRK1, BAIAP2, CDC25B, MEF2A, H1-5, MCUB, COL7A1, NIT2, SUN2, C1QBP, BAX, IDH3A, GOLGA2, PPP1CA, PSMB2, RBM8A, COX7C, DUSP2, COL14A1, TRA2A, SASS6, TMEM106C, NME1, CROT, CD40, ARIH1, UHRF1, FKBP3, BRCA2, H1-10, MXD3, YBX1, EBP, DCXR, CD55, TMEM160, H2AZ1, GBP6, SSBP2, SQSTM1, PPP1R15B, BEX3, CTBP1, PNPLA8, RPS26, RASSF8, LIMA1, JUN, DDX46, ITPRIP, TOLLIP, HNRNPDL, PRDX2, DAZAP1, HADH, PTK6, DNAJB6, TM4SF1, JPT2, SNRPC, NUDT5, PRRG4, CMSS1, RAB10, CBX3, TCEAL4, SP100, CSNK1A1, CDC6, NSA2, MGLL, JUP, NUDT14, PDZK1IP1, DNMT1, APP, KPNB1, DAPL1, MYADM, SPARC, S100A10, TUSC1, KIF1B, LMNB2, PURA, DYNC2I2, DCTPP1, RPL3, ELL2, BRD2, MT1G, CHL1, ARRDC3, PPP1R13L, TUFT1, PSMG1, ODC1, CWC15, TP63, NUDT1, APOBEC3C, EID1, BCAP31, CYP27A1, FANCI, TROAP, PSMB8, SEMA3E, NDN, BGN, GNG5, TIPARP, ATP2A2, SIRAL2, PAK2, RFC2, OVOL1, PSMA3, HSPA5, MT-ND4L, STING1, SLC25A3, KRTCAP3, EIF4A3, CDC45, CAPN1, PRNP, CLDN1, ARHGAP24, PRSS23, NAMPT, KRT19, CA12, LTC4S, CNOT12, TAX1BP3, SOD1, HSPH1, AURKA, GPR15LG, SNRPF, PIN1, VSIR, PSME1, RPL18A, CALML3, IRS1, CIP2A, ID3, SNRPA, CCND2, SDCBP2, GJB6, MRPL14, DLG1, ARHGAP5, MAZ, SULT1E1, PARK7, IKZF2, VPS13D, NDUFB6, SEPTIN7, CD81, SEC62, BTF3, HMGN3, GJA1, H2AJ, SERPINB3, FLRT3, SINHCAF, RPL13, ARL2, RALBP1, ELF3, ANTXR1, ABI1, RC3H1, DYNC1H1, TOMM20, LAMB3, ANAPC15, NCAPD3, PLD3, TIPE1, DNAJA4, CALM2, NCAPD2, RALY, CENPH, CDC27, TP73, MAFG, FANCA, ARL8B, LDHB, CENPW, IRF6, NMU, ECI1, B3GNT5, AP2S1, RAMP1, PFDN5, ZNF22, FDFT1, PSMC3, SPINT1, F12, H1-3, CD44, ALDH3A1, CDH3, PIM3, RALGDS, VPS29, JUND, RPL15, MACF1, DDIT4, MAB21L4, HK1, PCSK7, RAB4A, ATP5IF1, MGST2, NSRP1

Column: 41467_2025_57323_MOESM6_ESM.xlsx-Fig_7q-7r-YAP1
Genes (6): CCN2, AKT1, FSTL1, EIF4E, CCN1, PIK3CA

Column: 41467_2025_57323_MOESM6_ESM.xlsx-SFig_1e-Unnamed_1
Genes (7): KRT13, MUC5B, KRT1, KRT15, KRT14, KRT5, PAX8
